Paper: PMC8518251
Source: Rummagene, which extracts columns of genes from supplementary tables. Genes are given as human symbols even where the study used another organism, and not in the table's order.

Column: 12864_2021_8050_MOESM6_ESM.xlsx-Injured_ooDSGC_vs_normal_ooDSGC-Unnamed_4
Caption: 1, 2, 3 and 4 (listed above), respectively) (Additional file 9: Figs. S5 and S**6**)  Additional file 6: Table S6. List of correlated lncRNA-nearby protein-coding genes pairs (r > |0.5|)
Genes (27): NACC2 CADM1 CAND1 LHFPL6 ECEL1 ADCY2 SCRN1 IFT52 CALM2 ADGRL1 FGF12 TFAP2D LHFPL3 AMPH CHD1 CERCAM LRRC55 HSD17B12 SGSM1 DACT3 CHN1 CALM1 NBEA CCND2 BHLHE22 TTYH1 OLFM1

Column: 12864_2021_8050_MOESM6_ESM.xlsx-Injured_ooDSGC_vs_Injured_ipRGC-Unnamed_4
Caption: 1, 2, 3 and 4 (listed above), respectively) (Additional file 9: Figs. S5 and S**6**)  Additional file 6: Table S6. List of correlated lncRNA-nearby protein-coding genes pairs (r > |0.5|)
Genes (34): NBEA RALYL KDM2B FGF12 KCNK2 MAP2 HINT3 TFAP2D EPB41L1 AHCY EPHX4 VAX2 TMEM147 HNRNPA2B1 SLC18A3 NTRK3 CHIC1 SLC6A6 STEAP1 SOX11 DLG1 ADARB1 HSPA1L SLCO4C1 GIT1 DYRK2 OLFM1 AP2A2 POU2F2 CRIPT SRRM2 NDN PEX11A SULF2

Column: 12864_2021_8050_MOESM6_ESM.xlsx-Normal_ooDSGC_vs_normal_ipRGC-Unnamed_4
Caption: 1, 2, 3 and 4 (listed above), respectively) (Additional file 9: Figs. S5 and S**6**)  Additional file 6: Table S6. List of correlated lncRNA-nearby protein-coding genes pairs (r > |0.5|)
Genes (41): B3GAT1 LSP1 KCNK2 ARPP21 POU2F2 POU4F1 SGSM1 CACHD1 GRM7 FGF12 STK33 PRKAR2B TRPM3 PNLIP AZI2 THRB F11R TFAP2D POU4F3 GRIN1 TBX20 RALYL SOWAHA BARHL2 SYT2 SGPP2 MYO1B SCN9A GRWD1 CHN1 PCSK2 RBMS3 ADAMTS9 MAP3K13 NRP2 ERC2 ADRA1D DCLK1 PCBP3 EOMES CPPED1
